Paper: PMC8831722
Source: Rummagene, which extracts columns of genes from supplementary tables. Genes are given as human symbols even where the study used another organism, and not in the table's order.

Column: Table_1.DOCX-0-AAAS
Caption: strategy for efficient molecular diagnosis of CMT (8–11). Thus, inherited peripheral neuropathy multigene panel (**Supplementary Table 1**)  Click here for additional data file
Genes (8): EXOSC3, PHYH, HARS1, CUL4B, MTMR2, SLC12A6, SBF2, SURF1

Column: Table_1.DOCX-0-ARHGEF10
Caption: strategy for efficient molecular diagnosis of CMT (8–11). Thus, inherited peripheral neuropathy multigene panel (**Supplementary Table 1**)  Click here for additional data file
Genes (8): HEXA, KIF1A, SIGMAR1, RETREG1, DCAF8, PLEKHG5, MT-ATP6, TDP1

Column: Table_1.DOCX-0-AARS
Caption: strategy for efficient molecular diagnosis of CMT (8–11). Thus, inherited peripheral neuropathy multigene panel (**Supplementary Table 1**)  Click here for additional data file
Genes (8): FBLN5, SCYL1, MYH14, DCTN1, TFG, PLA2G6, HINT1, KIF1B

Column: Table_1.DOCX-0-ABHD12
Caption: strategy for efficient molecular diagnosis of CMT (8–11). Thus, inherited peripheral neuropathy multigene panel (**Supplementary Table 1**)  Click here for additional data file
Genes (8): FBXO38, PMM2, TRIM2, HOXD10, SH3TC2, NAGLU, KIF5A, DGAT2

Column: Table_1.DOCX-0-AIFM1
Caption: strategy for efficient molecular diagnosis of CMT (8–11). Thus, inherited peripheral neuropathy multigene panel (**Supplementary Table 1**)  Click here for additional data file
Genes (8): PMP2, NEFH, FGD4, DHH, TRPV4, HK1, KLHL9, SCP2

Column: Table_1.DOCX-0-ATP7A
Caption: strategy for efficient molecular diagnosis of CMT (8–11). Thus, inherited peripheral neuropathy multigene panel (**Supplementary Table 1**)  Click here for additional data file
Genes (8): LMNA, NEFL, DNAJB2, SMN1, FIG4, DNM2, PMP22, TUBB3

Column: Table_1.DOCX-0-ARSA
Caption: strategy for efficient molecular diagnosis of CMT (8–11). Thus, inherited peripheral neuropathy multigene panel (**Supplementary Table 1**)  Click here for additional data file
Genes (8): NDRG1, DNMT1, SPTLC1, FLVCR1, PNKP, UBA1, HSPB1, LAS1L

Column: Table_1.DOCX-0-ASAH
Caption: strategy for efficient molecular diagnosis of CMT (8–11). Thus, inherited peripheral neuropathy multigene panel (**Supplementary Table 1**)  Click here for additional data file
Genes (8): NGF, LITAF, GALC, VCP, HSPB3, SLC5A7, DNAJB2, PRNP

Column: Table_1.DOCX-0-ATL1
Caption: strategy for efficient molecular diagnosis of CMT (8–11). Thus, inherited peripheral neuropathy multigene panel (**Supplementary Table 1**)  Click here for additional data file
Genes (7): HSPB8, LRSAM1, PRPS1, SLC12A6, DNAJC3, VRK1, NTRK1

Column: Table_1.DOCX-0-ATSV
Caption: strategy for efficient molecular diagnosis of CMT (8–11). Thus, inherited peripheral neuropathy multigene panel (**Supplementary Table 1**)  Click here for additional data file
Genes (5): YARS1, SOX10, IFRD1, MPZ, GDAP1

Column: Table_1.DOCX-0-BSCL2
Caption: strategy for efficient molecular diagnosis of CMT (8–11). Thus, inherited peripheral neuropathy multigene panel (**Supplementary Table 1**)  Click here for additional data file
Genes (7): PDK3, MED25, ELP1, RBM28, GJB1, DRP2, SPG11

Column: Table_1.DOCX-0-CCT5
Caption: strategy for efficient molecular diagnosis of CMT (8–11). Thus, inherited peripheral neuropathy multigene panel (**Supplementary Table 1**)  Click here for additional data file
Genes (5): IGHMBP2, SLC25A46, DYNC1H1, REEP1, MFN2

Column: Table_1.DOCX-0-COX6A1
Caption: strategy for efficient molecular diagnosis of CMT (8–11). Thus, inherited peripheral neuropathy multigene panel (**Supplementary Table 1**)  Click here for additional data file
Genes (7): RNF170, MME, EGR2, PEX1, INF2, SPTLC2, GJB3

Column: Table_1.DOCX-0-CTDP1
Caption: strategy for efficient molecular diagnosis of CMT (8–11). Thus, inherited peripheral neuropathy multigene panel (**Supplementary Table 1**)  Click here for additional data file
Genes (7): KARS1, MORC2, GNB4, SPTLC3, SBF1, PEX7, EMILIN1
